Paper: PMC6938849
Source: Rummagene, which extracts columns of genes from supplementary tables. Genes are given as human symbols even where the study used another organism, and not in the table's order.

Column: mmc2.xlsx-Lipolysis-漏_2000-2019_QIAGEN_All_rights_reserved
Caption: Multimedia component 2
Genes (40): APOB LRP8 CIDEC ABHD5 AVPR1A NLRP3 DRD2 LEP ALB AVPR2 DRD1 LRP2 ACADVL CLU APOM DBH APOA4 APOC4 PPP1R1B HSD11B1 DRD5 APOA1 APOD PLIN1 DRD3 IFNAR1 AVPR1B AVP APOA2 TH APOC1 LPL APOE APOC3 ACACB LPA CLEC4G DRD4 SLC6A3 APOH

Column: mmc2.xlsx-Insulin_signalling-漏_2000-2019_QIAGEN_All_rights_reserved
Caption: Multimedia component 2
Genes (219): ELK1 CYP17A1 SSTR5 CUL5 KMT2A MAPK3 SLC2A2 GHR ABCC8 HSD3B1 FOXO4 LYN EP300 OXT PTK2 PRKCE PDE3B NPY FOSB PRKCB EIF4EBP1 COX4I1 ASCL1 NRF1 MAPK1 RPTOR IL1RN GCG GLIS2 ATP8A2 RHOQ ALDH3A2 PIK3CA GDI1 PTPN11 SOX6 FOXO3 PCSK2 CCL13 SOD1 FOSL2 EGR1 RPS6 EIF4E GCK GIP MAPK14 TSC2 PCSK1 AQP9 FOXO1 SOCS1 NEUROG3 AVP AKT1S1 AIRE JUND ACTR3 TBC1D4 TNF GLIS3 ATP1A1 XBP1 SOCS2 HNRNPK RPS6KA1 IRS2 TTR XDH PTGS1 PIK3R1 MAPK8 INSR SOS1 IDE CIDEC WASL CYTH3 STXBP3 SELP GNAI2 PPARG TXNDC17 IGF2 IGF1 ADIPOR1 BCL2L1 TCF3 MAPK11 GHRL SMPD2 GRB2 ACADM JUN F7 G6PC1 ITGA1 PRKCZ IGFBP5 VLDLR HMGCR PPARA ACADVL FOSL1 PLCG1 HSD11B1 MTOR HIF1A AKT1 CAT LPL JUNB RB1 KCNA3 CIDEA MTG1 NRAS ITGB1 PDIA2 KCNJ11 SLC2A1 ERN1 FASN PTPRU SOCS4 IGFBP2 MAFA CEBPB TFAM PCK1 PTPN1 PTPRE CREB1 SHC1 IGF1R NEUROD1 PDX1 FLNA HSPG2 PTBP1 IGFBP1 ICAM1 WNK1 RPS6KB1 SMPD1 RAB4A NOS1 PIKFYVE PRL IGFBP7 F3 LEP AQP3 IARS1 ATP5F1A ERBB3 IGFBP4 DOC2B ACADL MAZ CBS CDKN1A CPT1A INSM1 LIPE NRG1 PCK2 OGT PFKFB1 MAP2K4 MT-ND4 FOXG1 SP1 NEUROG2 SLC2A4 STAT5B VEGFA MLST8 JAK2 IFNG GH1 PIN1 POMC CDKN1B INPPL1 PHLDB1 STS SDHC VAMP2 ATP1A2 CASP3 IRS1 INS AP3B1 IL1B PAK2 SREBF1 TP53 RAPGEF4 NKX2-2 IGFBP3 SSTR1 CCND1 CRP CBL PDPK1 NOS3 SORBS1 CS IAPP CRH FOS GYS1 AKT2 AR CD36 GSK3B NDUFV1 SREBF2

Column: mmc2.xlsx-Leptin_signalling-漏_2000-2019_QIAGEN_All_rights_reserved
Caption: Multimedia component 2
Genes (298): IL1A SCARB1 PTEN UGP2 CLU CSN2 LHB GHSR APOA1 APOA4 ABCG5 FSHB MBP AGRP NTS GSK3B PDE3B SERPINE1 P2RY1 CYP17A1 MT-ND1 GGT1 IDH1 ICAM1 STK11 TTPA SNAP25 ACSL5 LEP ZFP36 CNTF CXCL10 SLC2A2 KISS1 PGR POMC JUNB CYP7A1 MOG MT-CO3 EHHADH ACP5 LPL JUND PPARGC1A ACADVL CCK PIK3CG CYB5A ALDOB UCP3 CYP2C18 ETFDH PRKAA1 SLC9A1 PPARG SELE CPT1B STAT6 IL1R1 HPX TRH PIK3R1 MED1 HCRT CXCL1 SOCS3 CDH1 IRGM ABCG8 PIAS2 SELENOP EPO ACADM TFF1 RPS6 FABP3 GHRL MT-ND4 CPT1A TNFSF11 DRD2 UCP1 CCL2 CD63 RETN CYP2C19 GSTA3 KISS1R MMP2 JAK1 NCOA1 EP300 PEMT MC4R APOA2 HGD CRP VCAM1 PLIN2 BAX BSG GAL CCNA2 CSF3 GH1 COL4A1 IL1RN NCF2 LIPE PTPN11 NOS1 FLT1 ABCB11 NTF4 ABCC3 NCF1 DUSP6 GPX1 CYP3A4 LRP1 PRKAB2 SLC27A5 OPLAH PTGDS BDNF BRD2 LTC4S OGT BACE1 LIFR JAK2 ANGPTL4 HSD3B2 PMCH SLC25A6 COL3A1 MC3R MAPT LEPR FBP2 SORD SOD2 GNPAT AR SST GRIA1 IL13 HSD11B1 SOAT1 GPAM ISL1 LEPROT CEBPB PPP1CA EIF4EBP1 ACO1 FGF19 NOS2 GHRH RPS6KB1 MCHR1 SLC15A1 PPARA LIF ASL CCL13 HIF1A FDX1 ASS1 CRHR2 PRKAA2 IRS1 TIMP1 LIPA DGAT1 BCL2L1 FAAH GOT2 SOD1 FFAR3 ECH1 GCG ESR2 EDN1 APOM G6PC1 IAPP ADIPOQ SCD CREB1 TH PCSK2 DIABLO ACAT1 TSPO SC5D CYP2E1 GRN CARTPT CA3 NPY1R A2M IL12B INSL3 ATP5F1A SLC13A2 IGFBP4 APOH PCK1 CPS1 UCP2 FMO5 TNFSF10 LIPC TERT MMP1 TMED9 DLK1 SELP EGR1 CRTC2 SREBF1 PRL ADRB3 CXCL3 CASP9 CYP4A11 FASN ABCD3 TG ARNT MT-CYB HMGCR CYP24A1 SLC16A1 NOS3 NMU STAR CYCS CEBPA MMP3 GAP43 SLC2A4 CCL11 MSMO1 PCSK1 GCLC HK3 ACVR2B FADS2 CROT CEL EPHX2 STAT1 MLXIPL GPT SCP2 PON3 CD40 ALOX5 SERPINA12 FGF23 KHDRBS1 RHOA CASP8 NPY PER2 CFD STAT5B GCK ANGPT2 ITGAM CYP27B1 COL2A1 CSF2 BGLAP CRH GALP ACACA PNPLA2 UCN GNRH1 TNFRSF11B RAC1 PRDX1 IRS2 RPS6KA1 CASP10 GFPT1 ACOX1 PSMB3 CYP19A1 CD36 INS AKT2 ATP5PB CYP2F1

Column: mmc2.xlsx-Browning-漏_2000-2019_QIAGEN_All_rights_reserved
Caption: Multimedia component 2
Genes (41): FGF1 CPT1B EBF2 PPARG ADRB2 FGF10 RNF34 BMP7 TNFRSF9 ACACB STAC2 CIDEA PDK4 UCP1 FGF21 KCNK3 CYP26B1 FGFR1 ADRB1 TGFB1 PNPLA2 ACACA MTOR FGFR3 SLC27A1 TNS2 FABP4 EYA2 RPS6KB2 PPARGC1A HOXC9 FGFRL1 FGFR4 ACSL1 MTUS1 HSPB7 PRDM16 EGLN3 TMEM26 FGFR2 ADRB3

Column: mmc3.xlsx-Hunger_pathway-漏_2000-2019_QIAGEN_All_rights_reserved
Caption: Multimedia component 3
Genes (219): PTPN11 AVPR2 HES1 SSTR2 HTR3A NCOA3 AVPR1B KIT DRD5 IFI16 GRM1 MC3R PML HDAC2 IL1RAP GHR VGF RARB CCND1 CCT6A PITX2 SIM1 POU4F1 NEUROG3 NR3C1 IGF1R TAC1 PCSK2 AKT1 SSTR5 MC5R NCOR2 MYOD1 IGF1 NPM1 REST GRB10 GNAS MMP9 HCRTR2 HTR1D CDKN1A MGRN1 HTR1A STAT1 LEPR EP300 GPR37 DGAT2 GRIP1 PYY THRA OXT HDAC3 TH OTX2 HCRT SOCS3 FGF21 PENK HDAC4 TNF OXTR AVP ESR1 NR4A1 MSX1 HTR2C SH2B1 DRD2 ZBTB16 JUNB ISL1 GNRH1 SMARCA4 ID1 GIPR HEY2 GH1 FAP NMU SNTA1 PDX1 HTR4 IL6 PTK2B MTOR NCOR1 TRHR SLC6A3 CXCL8 SST PMCH STAT3 MC1R CARTPT CCK LEP THRB ATF3 FOXA2 EGFR RUNX2 EN1 FOXO1 GHRL JUN PPARG INS MRAP2 TRH GADD45A NEGR1 RUNX1 IRS2 OPRK1 CSHL1 NEUROD1 RXRA PPARGC1A NPY2R HTR3B BCL6 PTPN6 SMAD3 JAK2 NCOA2 DRD3 SIN3A NR5A1 PCSK1 KCNB1 NCOA1 NPW HTR3C NPB UCP1 HTR1F VDR NR0B2 GHSR OPRM1 PGR ATRNL1 NR4A2 TCF3 HTT DGAT1 NR2F1 JUND POMC BMAL1 HTR1E TG MRAP NR1H4 SLC18A2 TSC22D3 KAT2B MC4R MAPK8 RCOR1 UBC PRLH HDAC1 PTEN HTR5A UCP2 HCRTR1 TMEM18 IL4 BRS3 PRLHR OPRD1 EGR1 STAT5B FTO HTR6 ADRB3 SCG5 PRKCD TPH1 GALR1 RB1 RETN GATA2 IL4R INSR SIRT1 HTR2B POU1F1 DRD1 IRS1 CDKN1B HTR3E CNR1 ARNT2 SP1 TRAF4 NPBWR1 NPFFR2 AGT HTR2A BGLAP NPY AGRP CRH GIP OGFR GRK2 GAL RARA NPY5R PICK1 HTR1B NPY1R CREM SDC1 PIK3R1
